Source: Rummagene, which extracts columns of genes from supplementary tables. Genes are given as human symbols even where the study used another organism, and not in the table's order.

Genes (23): ABCE1, ATP1B1, ATP6V0E1, BTBD2, CCL2, CPT1A, CYP27C1, EIF5A2, FAM120A, HADHB, HIPK1, LCP1, MAPK6, MDM4, NRIP1, PDGFRA, PIM1, PNMA1, STAT5A, XBP1, XK, YWHAG, YWHAH
Column: oncotarget-08-60243-s002.xlsx-Sheet1-Unnamed_1
Caption: to be direct targets of miR-33a by at least 3 miRNA target prediction tools (**Supplementary Table 1**)

Paper: PMC5601135
